Paper: PMC12823307
Gene lists read by software from the paper's tables and supplementary files (Rummagene). Names were converted to human gene symbols, whatever the organism studied; row order is not kept.

Column: PSP4-15-e70141.nxml-TABLE_3-Unnamed_0
Genes (6): CYP1A2, CYP2C19, CYP2C9, CYP2D6, CYP3A4, CYP3A7
